Paper: PMC6197287
Gene lists read by software from the paper's tables and supplementary files (Rummagene). Names were converted to human gene symbols, whatever the organism studied; row order is not kept.

Column: 41467_2018_6811_MOESM4_ESM.xlsx-Essential_genes_181-Unnamed_0
Caption: In the **1**  Supplementary Data 1
Genes (181): ACTL6A ALYREF AQR BRIX1 BUD23 BUD31 CCT4 CDC40 CHD4 CLP1 CNOT3 COPS2 COPS3 COPS4 COPS6 COPS8 CPSF1 CPSF6 CRCP CSE1L CSTF1 CSTF3 CTDNEP1 CTR9 CWC22 DBR1 DCPS DDX18 DDX21 DDX23 DDX24 DDX46 DDX5 DDX51 DDX56 DHX15 ECD EFTUD2 EIF1AD EIF3A EIF3G EIF4A3 EIF6 ELP3 ESF1 ESS2 EVX2 EXOSC10 EXOSC4 EXOSC8 FBL FTSJ3 GAR1 GINS3 GLE1 GNL3 GRWD1 GTF2B GTF3C1 GTF3C4 HEATR1 HINT3 HNRNPK HNRNPL HNRNPU HSPA5 HSPA9 IARS1 ILF2 IMP3 INTS2 INTS6 INTS9 IPO13 ISCU ISG20 ISG20L2 KARS1 KPNB1 LSM4 LSM5 LSM7 MCL1 MED11 MED20 MED30 MTPAP NACA NCBP1 NCOR2 NIP7 NOB1 NOC4L NOP16 NOP56 NPLOC4 NUDT21 NUP153 NUP155 NUP205 NUP54 NXF1 OGT PABPN1 PAK1IP1 PCF11 PDCD11 PHB2 PIAS1 POLR1A POLR2A POLR2B POLR2C POLR2D POLR2E POLR2F POLR2G POLR2I POLR2L POLR3C POLR3H PREB PRMT5 PRPF18 PRPF19 PRPF3 PRPF31 PRPF38A PRPF4 PRPF8 PRUNE1 PSMB7 RBBP6 RBM17 RBM47 RBM48 RCL1 RNGTT RNPC3 RPN2 RPP21 RRM1 RUVBL2 SDAD1 SF3A1 SF3A2 SF3B2 SF3B3 SF3B5 SKAP1 SMG5 SNAPC5 SNRNP200 SNRNP25 SNRNP70 SNRPD2 SNU13 SNUPN SRCAP SRFBP1 SRSF1 SRSF2 SRSF3 SRSF7 SSU72 SUPT6H SUPV3L1 TFIP11 THAP11 THOC2 TINF2 TONSL TOP1 TOPBP1 TPT1 U2AF1 U2AF2 UTP18 VCP XAB2 YY1

Column: 41467_2018_6811_MOESM4_ESM.xlsx-Reported_essential_genes_291-CoreEssentials-24of48screens
Caption: In the **1**  Supplementary Data 1
Genes (284): ADCYAP1R1 ADGRG4 ALG10B ALYREF AQR ARCN1 AURKB BRIX1 BST2 CCNB2 CCNB3 CCT3 CCT4 CCT6A CCT7 CCT8 CDC40 CDC5L CDK11B CDK17 CHD4 CHMP2A CLTC CNOT3 COPA COPB1 COPS2 COPS4 COPS6 COPS8 COPZ1 CPSF1 CSE1L CTDNEP1 CYP1A2 DAPK1 DDB1 DDX18 DDX46 DDX49 DDX51 DMKN DNM2 DUOXA2 DYNC1H1 DYNC1I2 DYNC2I1 EEF2 EFTUD2 EIF1AX EIF2B4 EIF2S2 EIF3A EIF3B EIF3C EIF3D EIF3F EIF3G EIF3I EIF4A3 EIF4E3 EIF5B EPHB4 ERCC6L ERH ETF1 EVX2 EXOSC10 FLT3LG FTSJ3 FUT9 GAR1 GFUS GNL3 GREM1 GRIN1 GTF3C4 HAUS7 HEATR1 HINT3 HNRNPC HNRNPK HNRNPM HNRNPU HSPA9 HSPE1 HSPG2 HYCC1 IGFBP2 INTS9 ISG20 KARS1 KCNJ5 KICS2 KIZ KPNB1 LIAS LSM3 LSM4 LSM5 LSM6 MCM2 MPL MRPS31 MS4A13 MSANTD3 NACA NAPA NAPG NCOR2 NEDD8 NID2 NOC4L NUDT21 NUF2 NUP133 NUP205 NUP54 NUP93 NUP98 NXF1 PABPN1 PAPOLA PAQR5 PELP1 PFDN2 PGLYRP4 PHB1 PHB2 PHF5A POLA1 POLR2A POLR2D POLR2F POLR2I POMGNT2 PPP2R1A PRKAB2 PRPF18 PRPF19 PRPF3 PRPF31 PRPF38A PRPF8 PRUNE1 PSMA1 PSMA2 PSMA3 PSMA6 PSMB2 PSMB3 PSMC1 PSMC2 PSMC4 PSMD1 PSMD11 PSMD6 PSMD7 PTGDR2 RAN RBM17 RBM47 RFC4 RILPL2 RPA1 RPA2 RPL10 RPL10A RPL11 RPL12 RPL13 RPL13A RPL14 RPL17 RPL18 RPL18A RPL19 RPL23 RPL23A RPL24 RPL26 RPL27 RPL3 RPL30 RPL31 RPL32 RPL34 RPL35 RPL35A RPL36 RPL37 RPL37A RPL38 RPL4 RPL5 RPL6 RPL7 RPL7A RPL9 RPLP0 RPLP2 RPN2 RPS11 RPS13 RPS14 RPS15 RPS15A RPS17 RPS18 RPS19 RPS20 RPS24 RPS26 RPS27 RPS27A RPS28 RPS29 RPS3 RPS3A RPS4X RPS5 RPS6 RPS7 RPS8 RPS9 RPSA RRM1 RUVBL1 RUVBL2 SDAD1 SF3A1 SF3A2 SF3B1 SF3B2 SF3B3 SF3B4 SF3B5 SFPQ SKAP1 SKIC8 SLC22A3 SMC2 SMC3 SNRNP200 SNRNP27 SNRPD1 SNRPD2 SNRPE SNRPG SNU13 SPINT2 SRCAP SRFBP1 SRSF1 SRSF3 SUPT5H SUPT6H SUPV3L1 TEKT2 TEX11 TFIP11 THOP1 TIMM10 TLR9 TRIP13 TUBA1B TUBA1C TUBGCP2 U2AF1 U2AF2 UBA1 USP17L4 USP39 VCP VPS28 WDR12 WDR86 XAB2 XPO1 YY1 ZAN ZBTB48 ZC3H13 ZNF207
